Source: Rummagene, which extracts columns of genes from supplementary tables. Genes are given as human symbols even where the study used another organism, and not in the table's order.

Genes (6): HIF1A, PGK1, LDHA, GAPDH, CD80, CD86
Column: 7578626.f1.docx-0-Genes

Genes (406): CASP8, AQP8, ALPI, TP53, NR1H4, TNFRSF9, CASP3, GAA, IQGAP2, FYN, KSR2, RRAGB, AXL, CDC25B, PTPRF, NEK2, RIPK1, ABCA1, MTRR, NFKBIA, CDK6, ADORA3, FLT3, CHRM4, DRD5, CALCR, FUT1, ACMSD, HTR1B, GABRE, HTR1A, COX10, CTNS, CHRM1, PRKCA, NUAK1, CHRM2, FABP4, METAP2, IL10, GLB1, OPCML, HSP90AA1, IL12A, HDAC6, SCN5A, ABCB1, PCNA, CHEK1, ADRB3, PPARD, ITGB8, ADRA1B, IL1A, OPRD1, ADRA1D, PLK1, COMT, PARG, SLC2A4, CA1, GCLC, EDNRA, VEGFA, BHMT, HAS2, ALOX12, PIK3CB, SELP, AR, NOSTRIN, CA2, CES2, IGF1R, GJA1, ODC1, NCOA1, XIAP, SLC6A2, SYK, CA4, HMOX1, COL1A1, PTGS1, BCHE, AQP9, OXA1L, GPR35, TJP1, ACHE, POLB, ADRB2, CES1, GABRG3, KDM4E, EDN1, CCL20, PIK3CD, GSTP1, AOX1, NEK6, RTP1, BCL2, CA6, SLC7A1, MGLL, MMP13, CASP7, CCR4, MTOR, EGLN1, ACP4, ALOXE3, CD83, RB1, VEGFC, MMP1, RELA, STAT3, MAPK14, BCL2L1, CCND1, SIRT1, MMP12, MPO, FFAR2, HTR7, PRKCB, TOP2B, BCAT1, MMP2, PKN1, TYR, IL2, XDH, SUCNR1, ESR1, TNKS, GSTM1, NLRP3, VARS1, INSR, INS, AMY1A, NFE2L2, GPT, NKD2, CPT1B, TLR4, ADTRP, HTR3A, FOS, CD40, CYP2B6, CD38, CA14, IL12B, SLC7A11, CASP9, NQO1, PM20D2, HCAR2, CCNB1, PGD, P2RX7, GOT1, CD40LG, PIK3CG, CDK1, ECE1, EZH2, BAX, CYP1B1, CCNA2, SOAT1, FFAR3, VEZF1, CYP19A1, AKR1B1, F7, GCLM, PTGES, KEAP1, SERPIND1, DUOX2, NPY, AKR1E2, PIM1, NR1H2, VCAM1, IFNG, TCEAL7, AKR1C4, ESRRB, ESR2, PLG, BACE1, AVPR2, CYP3A4, CYP2J2, AKR1C2, DRD1, GLO1, F8A1, CA13, EPHX2, CTSL, AKR1B10, ADRA2A, PTPN6, P2RY12, PSMD3, GCG, AURKB, CDK4, POLD1, GAP43, APP, SLC5A1, NOS2, CA12, TARS2, RARA, DPP4, PARP1, GSK3B, MAPK11, EBAG9, CD1A, MAPKAPK2, F3, MPG, SNCA, ADCY2, KARS1, MMP3, MCL1, TOP1, MTR, INPPL1, CHRM5, CHRM3, THRB, OPRK1, NR3C2, HRH3, CYP2D6, PTPN11, NUF2, KCNH2, CREG1, HTR2C, PLA2G2D, ALDH5A1, GABRA1, MAPT, TRPM8, GBA1, PDE5A, NCOA2, CYP1A2, CA7, SRC, TNNI3, KDR, SKP2, SLCO1B1, ERBB2, HSD17B2, SLC5A2, BHMT2, ALPL, CTBP1, CALM3, ZEB1, IL4, OPRM1, SARDH, ABCG2, EHMT2, CAMK2B, EIF6, ADRA2B, SLCO1B3, NR3C1, TNF, TARS1, IKBKB, NOS3, HSD17B1, CA9, PTEN, PTPN1, HIF1A, AKR1C3, PPARG, NCOA3, PRSS1, RORC, HTR2A, ACACA, CTSD, HSD11B1, KMT2A, CYP2C19, ALK, GATM, EGFR, CDKN2A, ALDH7A1, PTPRS, PCCB, DNMT1, PGR, CTH, MAPK8, ALOX5, PTGS2, DIO1, SOD1, PIK3CA, TERT, AQP1, ITK, LAMP1, ABCC1, CHRNA2, MAP2K1, AQP3, SHBG, CA3, UGT1A1, ACP1, CA5A, MYC, SLC7A2, CNR2, FASN, CD86, CDKN1A, CDK2, DUSP3, PARP4, TOP2A, ADRA1A, GRIN1, CNR1, F2, IL6, RPS6KB1, BIRC5, TBXAS1, PYGL, ESRRA, PPARA, MAPK1, BMP2, DHTKD1, RUNX1, MMP9, HRAS, AHSA1, SLC6A3, SLCO2B1, MGAM, TTR, CYP2C9, SLC6A4, SLC7A4, ICAM1, APEX1, ABAT, ALOX15, TNKS2, DAPK1, PTPN2, CRP, ATAD2B, DRD2, PTK2, NR1I2, CCL4, FABP3, JUN, MET, RXRA, CYP1A1, NFKB1, IDH1, SOD2, HERC5, CA5B, SLC7A3, AKT1, ACTA1, TGFB1, ITGB3, CYP2C8, NPM1, CXCR1, ENPP7, PDE3A, PPIB, PPIA, MDM2, ADRA2C
Column: 7578626.f1.docx-1-DAN_SHEN

Genes (334): ANXA5, GBA1, SIRT1, CTBP1, FABP2, CHRM3, IL2, CA5A, IL4, MPO, PPARA, MAOA, SLC28A3, POR, SLCO1B1, PENK, AKR1D1, MAPK9, AKR1B10, LTC4S, NDUFS3, HSPA8, ESR1, EGFR, SRD5A1, TTR, IDH1, SRD5A2, HSP90AA1, NR1H2, YWHAZ, PHB1, SIGMAR1, NFE2L2, SRD5A3, RIPK3, XDH, HSP90AB1, AKT1, TP53, MAOB, TRPA1, HCAR2, ETFDH, C1QBP, RXRA, ADRA1B, HCN4, KDR, RELA, PPP2R1A, IL1B, SFN, BAG3, DUSP3, CXCL2, CXCR4, EGLN1, CTSL, MTRR, ICAM1, AKR1C2, BCL2L1, RAPGEF3, ADRB2, PNP, TGFB1, SLC6A3, SCN10A, BIRC5, BCL2L2, PGR, AOX1, YBX1, CCL5, TRPV1, HTR2A, PON1, NGF, GLRA1, ABCB1, GBF1, APOE, DAO, HRH2, FGF2, TRPM7, COMP, CCL2, ADH1C, BCL2L11, BDNF, FUS, CACNA1D, ENO1, STAT3, FABP5, MMP3, CA7, GAA, F10, F9, NLN, BIK, TPT1, IFNG, CHRNA2, ADORA3, POLB, FABP3, EEF1A1, ODC1, NUCLEOLIN, ALDH5A1, EEF2, CCR5, CHRM4, SLC5A11, DPP4, SOAT1, BAX, AKR1C3, PTGS1, HDAC1, MAPT, RHOA, PSMA1, PECAM1, AIFM1, CHRM2, PROC, AXL, UNG, CCNE1, LDHA, TNF, CYP19A1, THRB, APP, DMP1, AKR1C4, CYP1A2, TYR, SNAI1, AGTR2, ITPKA, IL10, ADRA2A, CXCL1, MTR, ADORA2B, SLCO1B3, ACHE, SLC28A2, SLC47A1, C5AR1, KMT2A, UGT1A9, MAP2, BCL2, TOMM22, OPRK1, CACNA1C, PGK1, MAPK8, NPY, PKD2, ATP5F1D, HDAC6, DUOX2, ADORA1, ADRB1, F3, CHRM1, FABP4, ARFGEF3, KIF5B, NCOA1, ALOX5, MMP9, MAPK3, CACNA1H, MKI67, TRAF6, ZEB1, SLC28A1, SF3B3, NRCAM, NTF3, PRKCE, CA6, ARHGAP1, ARF1, ALB, IDO1, LTA4H, SLC22A1, CYP2C9, CA9, HRK, ATP5F1B, CYP2A6, CA4, CYP3A4, RIPK1, RPSA, TLR8, CXCL8, CA3, ATP5F1A, BHMT2, DGKD, MAP2K1, KDM4E, SLC6A4, HDAC8, SLCO2B1, CASP9, PPARD, PLAU, CASP8, TUFM, IL6, PLA2G1B, CA2, WAS, MMP2, CA12, MB, PTGS2, EIF4A1, CYP1A1, TLR2, EEF1A2, PRKCA, VEGFA, IL1RN, HTR7, ALOX15, GSK3B, HMGCR, APEX1, PTPN1, MDM2, CYP2A13, CACNA1F, HIF1A, SLC6A2, EPHX2, PRPS1, CA13, TYMP, BHMT, RYR1, PPARG, URAD, METAP2, NCF1, NR1I2, KCNH2, MIF, CACNA2D2, EHMT2, HDAC2, GRIA1, CYCS, F7, PSMD11, TRPV3, CTSB, CYP2D6, HNRNPD, ACE, ERN1, GDF10, UGT1A1, PCNA, NOS2, SMAD2, AKR1B1, CYP2C19, STK11, PROS1, CASP3, NFKB1, GABRR1, CA1, GDNF, OPRM1, MAP1LC3B, NQO1, NR3C2, MAPK1, MET, TERT, HNRNPA3, HDAC3, PRKAB1, ALOX12, MAPK14, SUCNR1, CDK6, CA14, NCOA2, TOMM70, CACNA1S, ARHGDIA, ERBB2, DRD1, F2, NME1, MT-CYB, GABRA1, SCN5A, JUN, HRH1, CA5B, CALR, RORC, CACNA2D1, GGCX, CACNB2, PRKAG2, EDNRA, LIPG, HMOX1, ELAVL1, ADORA2A, HNRNPF, MMP1, ADRA1D, MPG, PKD1, BACE1
Column: 7578626.f1.docx-1-DANG_GUI

Genes (435): TGFB1, PTGER3, CA7, ABAT, DLD, HTR1A, AQP4, RELB, MMP8, PKN1, TRPM7, SCN4A, HNF4G, FABP5, CREB1, ADRB1, BTG1, SERPINE1, NEK2, SCN5A, TRAPPC6A, CYP2C8, CYP2J2, HDAC6, MMP3, GLO1, ALK, XBP1, PRRT2, ALOX5, CCK, NDUFS1, F7, PRKCB, SIGMAR1, RAD51, AKR1B10, ALOXE3, RB1, GBA1, CHRM4, IDI1, TNF, POLD1, ELOVL6, IFIT1, ANK2, ADRA2A, FEM1C, CYP1B1, PYGL, PGR, ZCCHC2, ADRA2B, GABRA1, DGKD, NR1H2, EGLN1, ACP4, ESPN, TYRP1, E2F2, FOS, MET, CXCR1, IL10, CA14, CCR4, PDX1, NCOA2, UGT1A9, ARHGAP17, CAMK2B, EIF6, INS, IL1R2, SLC6A4, SKI, CNR2, SLC22A5, CA4, OPRD1, ASGR1, AHR, ABCG2, VEGFA, CYP1A1, GPT, RAI14, RELA, PM20D2, PIK3CG, NCF2, MPO, EVI2A, GATM, EGR3, GAA, GRIN1, NUP62, NEDD9, RNASEL, CDK6, CEBPA, MMP2, EPHB1, ANKHD1, ANKRD10, SLCO1B1, P4HB, CYP2C9, GABPB2, CAT, CA2, IL2, POLB, PON1, MTOR, OXNAD1, TRPV3, ANKRD1, ANKRA2, CXCL8, SESN2, KCNH2, FASN, TP53, KDR, FLT3, SLC38A2, PPARD, NFE2L2, CRP, S1PR1, FCGR2B, CTH, HIF1A, ABCB1, TRPM8, RXRA, TONSL, ADRA1A, HSD17B2, ARL6IP5, TOP2A, PMAIP1, TRPA1, SLC6A2, AURKB, E2F5, HSP90AA1, TLR2, AXL, RRM2B, PLG, SARDH, RXRB, CAMK4, ADRA1D, EHMT2, ADORA3, ESR1, MMP9, KMT2A, ASIC1, CYP4F3, DMP1, MAPT, NFKB1, PLA2G2D, MAP3K8, PRKCA, DLGAP5, ADH1C, HTR2A, HSD11B1, HDC, APEX1, RASSF1, THRB, ANKRD16, STX11, STAT3, GPT2, RNF149, BCL2A1, HSD17B1, ITGA6, GPR35, PPARG, TLR4, CA1, SP1, HMGCS1, NFKB2, GLB1, ALOX15, AKR1B1, KANK4, SLC7A9, KDM4E, RPL27A, DRD1, PTEN, ADRA1B, CAMK1D, MMP12, CYP2C19, UGT1A6, NFIB, CASP3, ALOX12, MAPKAPK2, TJP1, COQ3, RIPK4, SLCO2B1, EDNRA, SLC2A2, EPHX2, MAPK1, CA12, G6PD, HMGCR, F2, PLK1, IFNGR2, ASB2, MAP1S, CYP2A6, TYR, FILIP1L, CREG1, CHRM3, PIM1, ALPL, E2F3, GSK3B, NQO1, PLA2G2A, SLC22A1, DBI, CASP8, CPT1A, MOGAT2, VCAM1, UGT1A1, GNMT, MAPK14, KIF23, TANGO6, SOAT1, IRAK4, CCL3, ANKEF1, PIGK, CASP9, NR2C2, ME1, HNRNPLL, RARA, CD38, RTP1, BCL2, LPL, GSTM1, SRD5A2, CYP2D6, OXA1L, EGFR, GSR, TNKS, PRKAA1, PLAU, ADRB2, RAB1B, DIO1, CYP2E1, CYP3A4, CCL2, CDKN2B, ANKRD37, OPRM1, ANTXR2, APP, CA5A, GFAP, HIVEP2, HCN4, FABP3, SOD3, PTGS1, LTA4H, OR51E2, NR3C2, CD55, BMP2, CDKN2C, RARB, GPR3, NOS3, DHTKD1, CA3, CD40LG, CHRM2, AHSA1, FABP2, ABCG5, HK2, ANKS4B, MAP2K1, KANK1, USP18, UGT2B4, CUTA, CHRNA2, CXCR4, XDH, PTGS2, AHRR, PTK2, CITED1, MXD1, CASP7, AKT1, RASA1, ABCG8, CA9, PPARA, AMY1A, RAB8B, SRC, FABP4, IL6, HAS2, BAX, INSR, PGD, CA6, GSN, IGF2, PPP1R16A, SDC2, MGAM, OPRK1, DAPK1, RARG, SLC7A11, COL1A1, SPP1, RGS1, SOD2, CCNB1, ASB9, ABCC1, UCP2, ALAS1, SIRT1, E2F1, NPY, BACE1, BDNF, AR, GSTP1, PTPN1, DHFR, ENPP7, RXRG, CCR5, MMP13, IL1B, HERC5, JUN, CASR, MAOA, HAMP, ERBB3, BMAL2, CDK1, SPHK1, HSPA5, PDE5A, MAPK3, SCN9A, DPP4, RBP1, SLCO1B3, IFNG, TEP1, ERBB2, TRAPPC2, ACHE, RORC, IFIT2, BCHE, NOS2, MPG, ARRB1, LCT, NCOA1, ADRB3, IDH1, VN1R1, GRIA2, XPO1, KLF7, NEK6, SLC6A3, NOSTRIN, POR, HMOX1, ALPI, IGF1R, CYP1A2, SOD1, CTSD, FABP1, ABCC2, CA5B, SLC12A4, CYP19A1, MAOB, PSMC3IP, CPT1B, AOC2, MAP2, AVPR2, SYK, NUAK1, NFKBIA, ZC3HAV1, IL4, TNFAIP3, TRPV1, CHRM1
Column: 7578626.f1.docx-1-SHA_REN

Genes (277): PPARG, F7, CA4, SLC7A2, MAPT, ATAD2B, PTPN11, GOT1, EHMT2, PTPN2, ALOX15, GPT, ADTRP, NQO1, PTPRF, NEU1, CYP2C19, AKR1B1, MMP13, GRM1, ACHE, KCNH2, SLC7A3, DGKD, ERBB2, ATP2C1, GFAP, CYP19A1, HSP90AA1, CASP9, HSD17B2, CTH, VEGFC, MAPK14, PTEN, MMP1, THRB, HSPA1B, NOSTRIN, PARP1, KCNA6, NOS3, KCND1, ACP1, AARS1, UGT1A1, CD38, DNTT, XDH, MAOA, GRM2, MCL1, XIAP, PYGM, GLO1, HIF1A, PPARD, NUF2, IL4, TYR, MTRR, HSF1, VARS1, KCNC1, MMP12, BCL2, ADCY2, MPO, TTR, APEX1, MTR, GRIA4, GAA, DHTKD1, PRSS1, PTGS2, PPIB, HSPB2, PCNA, RTP1, KCNA1, CCND1, GBA1, KCNA5, BCAT1, VEZF1, KCND3, GSK3B, PPIA, ESR2, COX10, SLC6A3, KMT2A, PDE5A, TARS2, CYP1B1, MMP9, NCF1, CASP3, OXA1L, MMP3, GRM4, PTGES, ADORA3, CTSD, TBXAS1, ALOX5, TCEAL7, DAPK1, DPP4, NOS2, AKR1B10, AKT1, PTPN6, TARS1, CCL3, BECN1, CYP2A6, CTSL, SARDH, E2F1, CDKN1A, NCOA1, SLC7A1, PTPRS, BCHE, METAP2, TNKS, CAT, BHMT, ADRB2, CYP2E1, CXCL8, ACMSD, FABP3, EGFR, GLB1, OLR1, PLG, MAOB, TOP1, SLC2A4, ACP4, TOP2A, CAMK4, IL2, CDK6, KCNA3, HSD17B1, GRIN1, RB1, AMY1A, SOD2, PM20D2, APP, MAP2, IL10, TNF, CHEK1, HMGCR, GRIK2, RELA, HSPB1, KCNC3, MDM2, CYP2C9, INSR, KDM4E, KCNA4, FOXM1, PTGS1, CYP1A2, MAPK1, KCNA2, IL6, CCNB1, CDK4, FABP4, CDC25B, FABP2, RORC, PIM1, PLB1, SLC7A11, POLB, KARS1, CALM3, SRD5A2, CSNK2A1, TP53, MET, BHMT2, CREB1, GATM, CEBPD, NCOA2, IDH1, KCNA7, AR, FASN, GLRA1, CYP3A4, HSPA4, PTPN1, GPR35, CA12, PKLR, PLA2G2A, KCND2, CCNA2, CYP2D6, KCNB2, IFNG, CA7, COQ3, TLR4, SOAT1, SYK, GRM3, HMOX1, ICAM1, GSTP1, TLR2, TAS2R31, KCNC2, GRIA1, SERPIND1, TOP2B, TNKS2, CA2, JUN, ALOX12, CASP7, NFKBIA, FABP5, CA1, MTOR, TERT, GABRA1, AMD1, NFKB1, NFE2L2, HTR7, MGLL, BACE1, CDK2, GRIA2, GRIK5, SLC6A2, ESR1, KCNA10, TRPV1, PPARA, KCNC4, SLC1A1, SLC7A4, SIGMAR1, GRIN3A, KCNB1, FOLH1, CYP1A1, ABAT, CTNS, GRM5, MMP2, FLT3, F3, BDNF, CD40LG, GRM8, BAX, BIRC5, NR1H4, IKBKB, BCL2L1, ME1, PCCB
Column: 7578626.f1.docx-1-TAN_XIANG

Genes (388): MAPK1, KDM4E, ERG, CYP1A1, DHTKD1, CEBPA, MGAM, FOS, RORC, TOMM22, ASNS, SLC5A5, TYMP, SLCO1B3, SLC5A1, PLAT, PTGER4, NFE2L2, TIMP1, CYP3A4, SLC5A7, KMT2A, GAA, PRKAG2, BDNF, GH1, LHCGR, COX10, CTSD, POR, CAT, CSNK2A1, BCL2, HSD17B2, TYR, CA7, PON1, BMAL2, GRIA2, USP5, MAPK14, KSR2, EHMT2, CAV1, TRPV1, TLR4, NCOA2, CCL2, KDR, ADH1B, NOSTRIN, PPARGC1A, ADRA2C, ADTRP, SLCO2B1, FOLR2, ERBB3, E2F1, POLB, XDH, MMP1, APP, TCEAL7, SLC5A12, TRPV2, CHEK2, HSP90AA1, C5AR1, S100A4, AKR1C3, NOS3, BCL2L1, ICAM1, MAPK8, AHSA1, VEZF1, SCN5A, FOLR1, GSK3B, RELA, HIF1A, MT-CYB, HSPA8, CD276, GCG, NCF1, CHDH, SLC38A2, RTP1, CDH1, CA3, PPARD, SLC5A2, IL12B, CDKN1A, CXCL1, SULT1E1, ADRB1, TP53, IL4, PDE3A, CXCL2, CDK1, F3, ALOX12, PM20D2, ACP3, ALB, ABAT, CYP2C9, IGFBP1, PRKAA1, ADRB3, OPRD1, RUNX1T1, IGF2, PLG, SPP1, GSTM1, GLUL, AHR, IL6, TH, TOP2A, SELE, ADRA1B, PTPN1, NKX3-1, ADH1C, CDK2, CA9, PARP1, HK2, BHMT, ESR2, OPRM1, IFNG, ELK1, PSMD3, PPIA, CYP19A1, ALPL, GJA1, FGFR2, MAOB, FCER2, TRPV4, CDK6, PPIB, COL1A1, THBD, NCOA1, SLC28A2, CASP9, CHEK1, BACE1, MTOR, TOP2B, FLT3, RXRB, CYP1B1, ATP5F1D, SLPI, BLVRB, SOD1, PDE5A, ADRB2, DAPK1, CRTC1, CYP2C19, SLC28A3, CXCL11, SFTPA1, ASRGL1, PGR, EIF6, DIO1, TNKS2, RASA1, NDUFS3, SLC38A1, TRPV5, CA2, ALAD, PRKCA, FABP3, SOX2, SLC5A6, ESR1, PCYT1A, DPP4, NR1I2, UBE2N, OLR1, REN, CHRM4, SLC1A5, PTGR1, TFAP2A, CYP2D6, F7, SOAT1, SI, RASSF1, CHUK, NARS1, AHCYL1, ABCC1, IRF1, HSD11B2, HSPA5, NFKBIA, CALM3, GAL, MMP9, PIM1, AKR1B1, SLC6A4, CASP8, ALOX15, TLR8, ERBB2, MAPK3, F8A1, ACHE, TTR, IL1B, IDH1, STAT3, NR1I3, CALCA, ADORA2A, PNP, ADORA1, THRB, DUSP3, HAS2, AMY1A, APOB, STAT1, LYZ, IKBKB, CHRM5, MAP2, HTR7, UGT1A1, PCYT1B, FOLR3, EGF, PTGER3, MAPT, TOP1, IL2, SLC28A1, ALPI, SLC2A4, AR, MAP3K7, IL1A, FOLH1, PRKCB, TRPV6, QRICH2, TGFB1, NOS2, NLRP3, ADRA1D, MYC, SLC38A4, RXRA, POLD1, CHRM2, RPS6KB1, RUNX2, KCNH2, IGFBP3, SYK, BIRC5, EBAG9, GATM, HSD3B1, PLAU, CRP, GGT5, TYRP1, RIT1, DRD1, IL10, GBA1, NFKB1, CHRM3, APEX1, ACP4, NQO1, CBR1, JUN, DUOX2, SIRT1, MMP3, CCND1, PSG1, PPARA, VCAM1, ALOX5, PTGS1, SLC5A8, ABCG2, IRAK4, GSTP1, CYP1A2, TOMM70, COL3A1, HSD3B2, CA12, PCOLCE, AKR1B10, HTR2A, SLC6A2, IGF1R, CXCL8, CXCL10, VEGFA, CCNB1, GABRA1, PYGM, ATP5F1B, ADRA1A, VEGFC, ALOXE3, BAX, TRPM8, HMOX1, PTGS2, AKT1, HSF1, ACACA, SERPINE1, ACE, CLDN4, HPSE, NARS2, TNKS, ADORA3, TNF, E2F2, BCHE, SLC19A1, SLCO1B1, CHRM1, GSTM2, MAOA, CA4, CASP3, PPARG, CXCL3, POMC, HSD17B1, EGFR, RBP4, TERT, LTF, EPHX2, MPO, HSPB1, RFK, ODC1, P4HB, MMP2, INSR, PRSS1, MET, MT-ND6, CALCB, ABCB1, FABP4, SERPIND1, HTR3A, CA1, SLC6A3, EPO, ADORA2B, SLC46A1, OXA1L, CD40LG, CHRNA7, RB1, CCNA2, SLC38A3
Column: 7578626.f1.docx-1-HUANG_QI

Paper: PMC12331402
